Paper: PMC9121132
Source: Rummagene, which extracts columns of genes from supplementary tables. Genes are given as human symbols even where the study used another organism, and not in the table's order.

Column: fimmu-13-784479.nxml--Gene
Caption: . In the end, 15 DEIRGs were generated, and the details were shown in **Table 2**  The 15 differentially expressed immune-related genesHLA-DPB1HLA-DQA1CXCL9CXCL10TAP2INHBBBMP2CD74IL33CCL11CXCL11DEFB1HLA-DPA1CCN3STAT1
Genes (15): CXCL9, CXCL11, CCN3, HLA-DQA1, STAT1, BMP2, TAP2, HLA-DPB1, HLA-DPA1, INHBB, CD74, CXCL10, IL33, CCL11, DEFB1
